Paper: PMC7952866
Source: Rummagene, which extracts columns of genes from supplementary tables. Genes are given as human symbols even where the study used another organism, and not in the table's order.

Column: DataSheet_1.docx-0-Gene; DataSheet_1.docx-0-Ensemble_ID
Caption: was performed in FTO/ALKBH5 high and low groups from the training and testing sets (**Supplementary Figures 1A–D**)  Click here for additional data file
Genes (9): DPYSL3 NRP2 LAMA4 SDC3 EHD2 ANTXR2 SH3PXD2A MTMR12 PARVA
